Paper: PMC6885430
Source: Rummagene, which extracts columns of genes from supplementary tables. Genes are given as human symbols even where the study used another organism, and not in the table's order.

Column: TCA-10-2289.nxml--Unnamed_0
Caption: Mutations are described in Table **3**  Mutation analysis in adeno‐ versus squamous cell non‐small cell lung cancerMutationAKT1BRAFEGFRERBB2IDH1IDH2JAK2KITKRASPDGFRAPIK3CATP53
Genes (12): AKT1 BRAF EGFR ERBB2 IDH1 IDH2 JAK2 KIT KRAS PDGFRA PIK3CA TP53
